Paper: PMC10253217
Source: Rummagene, which extracts columns of genes from supplementary tables. Genes are given as human symbols even where the study used another organism, and not in the table's order.

Column: ijms-24-09316.nxml--Gene_Name
Caption: cell expansion and/or differentiation by the functional annotation query (marked by “a” superscript in **Table 5**)  Unique DEGs of No.7 pigPYCARDTNFSF13CFDNCF1FGRVASPTYROBPCD82CXCL16LCN2
Genes (10): NCF1, LCN2, CFD, CD82, PYCARD, TNFSF13, VASP, TYROBP, CXCL16, FGR

Column: ijms-24-09316.pdf-1-Unnamed_1
Genes (8): RGS1, CXCL2, CXCL8, FOS, SNAI1, EGR1, CTLA4, TGM3

Column: ijms-24-09316.pdf-4-VASP
Genes (5): CXCL16, CD82, XK, LCN2, TYROBP

Column: ijms-24-09316.pdf-5-Gene_Name
Genes (5): PYCARD, CFD, NCF1, TNFSF13, FGR
